Paper: PMC12562983 (part 2 of 2)
Gene lists read by software from the paper's tables and supplementary files (Rummagene). Names were converted to human gene symbols, whatever the organism studied; row order is not kept.

Column: Table2.xlsx-Table_S2-Unnamed_3
Genes (293): MED13, CBR4, PRKCB, IGF2BP3, LY6G5B, RBM3, ST3GAL2, PLEKHG2, SGCE, DNM1L, TSC22D4-C7ORF61, KCNQ5, RHOT1, R3HDM2, TSC22D4, DFFA, NPLOC4, NOL9, TACC1, FNBP1, SSH2, CASP8, SSR3, ATR, RANGAP1, TMEM106A, CSTF1, CELF2, GATD1, TANK, NUP62, USP4, DYNC2I2, PIP5K1A, NFE2L1, FAM110B, GMPS, NCOA3, ZFYVE16, DCAF16, CLPB, TRUB2, TMEM192, TBC1D9B, ZNF335, PSPH, RNF125, CIT, ZSCAN30, DNAJC24, CENPP, SCAP, ZNF559-ZNF177, PLCB1, CPNE7, IFNAR2, IQCB1, PSME3IP1, ZHX2, LRPPRC, SARM1, PARVB, ZFYVE28, PSIP1, PSMF1, COQ4, RFC3, L2HGDH, HAUS3, ZNF587, BRCA1, TMEM132D, LARP4, EIF4G3, DPH5, MED29, SMG6, MYO19, POLH, RABGAP1L, NEU3, IL4I1, XKR6, ACO2, ATXN1, BRI3BP, ZBTB25, LONP2, LYRM7, PRR14L, SAP18, POGZ, RPL7L1, DGLUCY, KNOP1, HMGXB3, CEBPZOS, MICALL1, CENPI, TRAF2, MDM4, FRYL, LARP4B, POLR1D, ATOX1, LIMD1, HNRNPA1L2, TNIK, CEP78, TNRC18, MFN1, PALS2, GLE1, GK5, ECHDC1, SUPT6H, DOCK2, TPRA1, NOP58, DTL, SDHAF4, FOXRED2, RABEP1, B4GALT2, ZNF827, N4BP2L2, LIMS1, MTDH, CAPRIN1, CC2D1B, PAX5, ANAPC16, PWWP2A, AHCY, SMIM7, SMCO2, CENPM, VPS35L, MFSD12, SYAP1, MAVS, GCFC2, IQSEC1, CAMKMT, NCBP2, VOPP1, INPP4A, TASP1, TOP6BL, FANCA, IRAK4, RINT1, CENPN, TOP1, SLC20A2, MELTF, SNX14, UXT, ZDHHC13, PIEZO2, ST7, FAR2, SNX22, NIPBL, KAZN, NUP43, CNTRL, GNL3L, ZNF587B, SENP5, CNN2, MYBL2, NPRL3, NDUFS1, PGAP2, PGBD4, RBM6, ZNF544, MRPL42, INVS, PROSER3, CALR, PEX26, RAD51B, TECPR2, STAM, AK3, CFAP418, MECR, UBA5, SIL1, KCTD13, PIP5K1C, TRIM66, KNL1, RAD51D, TLE4, ZNF780B, PRKCSH, CD22, PCCA, RSKR, PMS1, CD48, CLSPN, MTHFSD, QPCTL, DHX33, ACSBG1, SEPTIN6, SLC7A5, S100PBP, ZFAND3, STARD4, CCDC69, C11orf58, MDM2, LSG1, YIPF4, SS18L1, FARS2, XNDC1N, DMAC2L, CAMTA1, TFDP2, NUTF2, ZNF589, NXF1, MFSD2A, DMC1, CNGA1, MSH5, RILPL2, THOC5, ZNF789, KDM2A, FCHO1, OR51B5, APOL6, SNX25, MRI1, TAPBP, AHSA1, TCTN3, UBAC2, NCKIPSD, DNPEP, NLGN4Y, GFOD2, VKORC1L1, GINS4, ALG8, CENATAC, PKMYT1, ZC3H8, NMRAL1, SMG1, PIGL, FAF1, SCMH1, ABR, MVB12A, CACNB1, SRSF4, MTCH1, NFATC3, SPN, FRMD4A, GPALPP1, LOC124900165, ZMYM2, DBF4, ORC2, RGS5, TSLIG3B, AKAP13, DHX34, SLC39A8, TOPBP1, KIAA1586, PPIP5K2, TPGS2, VPS36, ZNF559, POLR1C, UGGT1, BNC2, CARNMT1, ZNF782, POLN, GCN1, F11R, RNFT2

Column: Table3.xlsx-Table_S3-Table_S3_List_of_genes_categorized_into_the_biological_pathways_shown_in_Figure_1B
Genes (49): MAST2, CHD4, NCOA3, DUSP14, KDM4A, MBD3, PKMYT1, RBBP4, BMP2K, RSKR, NEK9, TADA2A, AAK1, BRCA1, CSNK1A1, KDM2A, CIT, LIMK1, NSD1, AKT2, YEATS2, ATR, PTPN11, PTP4A2, TRPM7, ATM, EEF1AKMT2, PRKCB, SCMH1, PSIP1, CIITA, IRAK4, SSH2, TNIK, NSD2, ZNF827, TOP1, PWWP2A, PSKH1, AURKA, MARK3, PPM1A, EIF2AK2, MTA1, CLOCK, SMG1, TNK2, TAF6L, PPP5C

Column: Table3.xlsx-Table_S3-Unnamed_1
Genes (14): RBM8A, SUPT6H, NUP153, NUTF2, RANBP2, LRPPRC, NCBP2, HNRNPA1L2, NUP210, NUP98, POM121C, NUP62, HSF1, NUP43

Column: Table3.xlsx-Table_S3-Unnamed_2
Genes (27): TOP3A, FANCA, DMC1, SMG1, MNAT1, WDHD1, XPA, POLH, RAD51D, RAD51B, CNTRL, RBBP4, ATR, PDS5A, BABAM1, ATM, CLSPN, EXO1, UVRAG, PCLAF, MRE11, CHAF1A, BRCA1, SHLD2, ALKBH1, HSF1, CHAF1B

Column: Table3.xlsx-Table_S3-Unnamed_3
Genes (40): DEAF1, TGFB1, ZC3H8, MDM2, MECP2, TRIM66, PLCB1, PHF12, ILF3, ZNF827, KAT8, MTA1, CIITA, ZMYM2, ARID5A, RCOR3, CALR, TSC22D4, TFDP2, IFI16, SCMH1, HDAC9, CLOCK, MDM4, SP100, SPINDOC, ATXN1, CCAR1, KDM4A, RBBP4, LIMS1, MBD3, LIMD1, RBFOX2, ZHX2, BRCA1, RELB, CHD4, FOXK1, NMNAT1

Column: Table3.xlsx-Table_S3-Unnamed_4
Genes (31): BABAM1, CCDC124, NDC80, KIF18B, NRDE2, MNAT1, PARD6G, SENP5, TACC1, CDC73, PDS5A, KNL1, MAD2L1, AURKA, POGZ, KLHL22, RAB11FIP3, NUP43, NUDC, EPB41, NCAPG2, CNTRL, CLASP2, ANAPC10, NEK9, HAUS3, CSNK1A1, ASPM, ANAPC16, CLTC, HELLS

Column: Table4.xlsx-Table_S4-Unnamed_1
Genes (1199): PIGL, ESYT2, ZGRF1, ICAM1, ING5, MRPS9, TECPR2, MTG2, XPNPEP3, ATXN1, SLC16A5, SENP5, RGS5, LETMD1, TIMELESS, DAP3, CAPRIN1, RNF13, CEP83, OCIAD1, AP2B1, ZNF639, UBE2O, LRRFIP2, SPG7, ZNF714, CCDC138, PSMA2, PGGT1B, AP4S1, CIITA, MVB12A, PON2, FAM107B, PARVB, SHLD2, MSH5, COL5A3, TRIM14, R3HDM2, RFT1, RANBP10, PIKFYVE, VPS33A, MAPK8, TGFB1, ZFAND3, PLD3, ZMYND8, SPECC1, C1orf159, LY75, PPIP5K2, NXF1, HSD17B12, MRI1, HOOK3, RAD51D, MECR, ZMYM2, ANKRD13D, EEFSEC, POFUT4, CD40, AHSA1, EXOSC2, MYCBP2, DAB1, SLC9B2, SPAG1, RBSN, WDR12, ZNF417, SLC25A10, QPCTL, TCTN3, SNRPD3, LMNB1, SLC35F5, NOM1, ELOVL5, TIAL1, RNF168, MPLKIP, SLC37A3, LRP5, NPLOC4, ZNF518A, CENATAC, ZNF101, KDM2A, CSAD, SNX22, CUL1, GNE, CDK18, PLEKHG2, TACC1, HFM1, CC2D1B, LIN52, SP100, CHST7, FOXP1, FCHO1, FBXO46, ATR, CCDC125, ZRANB1, TOR1AIP2, METTL2A, FBXL18, ATOX1, ESPL1, PIEZO2, CA13, PCNX1, ZNF3, STEEP1, MSTO1, SNX14, RPL36A-HNRNPH2, LYRM7, CYP20A1, DRG2, ZNF431, NSD2, MAP3K2, SPG21, PITPNA, YIPF4, TMOD3, TSLIG3B, FANCD2, BCL2L2-PABPN1, LOC124900163, TMEM106A, SNRPD1, SLC20A2, RCSD1, SRRM1, AFG2A, GPR132, CKAP2, ASPM, TAF6L, BORCS8-MEF2B, RBM6, RBM14-RBM4, HSF1, PIP5K1C, ATF6, RSRC1, JMJD1C, HMGXB3, GMPS, TRAF3IP2, CBFB, MACROD1, NDUFB2, ACAP2, RNF115, XYLB, ADCY6, ZNF718, DNAJC1, SNX25, TAF1B, ACTR8, KLHL27, NOL9, ECHDC1, GYS1, AHCY, ST3GAL2, CCSER2, DNHD1, DBF4, IFT140, TGS1, DNAJC5, TMEM192, TADA2A, IL4I1, PEDS1, ZNF785, ZBTB8A, NUP43, RELB, HM13, GCH1, ZDHHC4, ORC2, ZNF710, RPL37A, RNFT2, NDE1, XPOT, ZDHHC13, USP48, NSUN6, ZNF70, SARS1, TMEM35B, TRMT11, KIF18B, LRCH3, IL17RA, LLPH, PI4K2B, NOP14, MINDY3, PALS2, RANBP2, CLPB, FXN, GMIP, SCMH1, ARID5A, ALKBH1, SLF1, PRR5-ARHGAP8, FRMD8, TLR10, ZNF587B, EVC2, TNFRSF8, TOR3A, UBXN2A, XRCC4, HSH2D, TMEM91, GGA1, INVS, TPTEP2-CSNK1E, IQCB1, PRRC2B, MTCL2, OMA1, NDC80, TRUB2, LARP4, FHIP1A, TRAF2, MYH3, SGCE, NPIPB5, MRPS21, ANAPC16, FBH1, TMEM120B, ST6GAL1, ANXA4, RNF125, DNM1L, MOB3A, UBAC2, LRPPRC, GFOD2, MBD3, CACNB1, WDFY4, RABGAP1L, SLC7A5, CS, FAM111A, GPHN, ZNF432, SH3BP2, TTLL3, TRIB3, GPALPP1, UPF2, PRKAR1B, CBR4, SEC14L1, BMPR2, AKT2, NRDE2, ATM, WIPI1, PEAK1, MECP2, PEDS1-UBE2V1, TMEM230, MSANTD2, PPP5C, EXO1, TMTC1, FARS2, FBXL19, AP1B1, MYL12BP2, ETV6, BIVM, HIVEP3, FGD3, PLIN2, SORL1, SLC25A33, INTS7, PRR14L, BMP2K, ITPA, GMEB1, ZSCAN30, SRFBP1, PSMF1, STAU1, DMAC2L, WDR4, PSMD12, TRIM35, TRAPPC10, COMMD10, CLNS1A, PDPR, ZNF839, SACK1G, POLR1B, RINT1, ORC3, CNGA1, IFNAR2, CFLAR, RAB2B, MRE11, BTBD3, NHSL1, TIRAP, KMT2C, ANXA8, KLHL18, DDX10, DYNLT2B, GJC1, GBP6, CTDSPL2, ERCC3, CEP104, ZNF559-ZNF177, SLC39A8, RABEP1, BRI3BP, PRORP, DNPEP, SHPK, MAP2K2, PSMB5, CSTF1, NDC1, CC2D1A, TAF8, ELOVL6, NUP155, PEX26, CELF1, PPP3R1, RGS9, MELTF, CENPK, TPM3, MEOX1, CHAF1A, MAST2, LARP4B, CEBPZOS, NCKIPSD, SRP9, MDM4, PFKFB3, DTL, ACOX1, KEAP1, CDKL1, SLC22A23, ZNF789, ILF3, KIF1C, FXR1, NEK9, IGHMBP2, AUH, COQ5, POLR2H, GINS1, NMT1, NUP210, RPS6KA1, XIAP, TUSC3, MRPL12, DENND4A, SETDB1, ZNF852, TRIM27, ANKS6, METTL2B, PRR11, CLCC1, SLC25A15, RPS10-NUDT3, CENPP, RILPL2, MIIP, APOL1, SCFD2, LY6G5B, DYNC2I2, CERS4, H6PD, CIT, TMEM44, KRIT1, KAT8, VPS29, IVD, DLGAP1, SCO1, FAM227A, ANGPTL6, KCND2, IKBKG, EIF4G3, POGZ, CENPM, RABEPK, THOC5, PUS1, DMC1, ZNF621, PWWP2A, ENTPD1, CCDC134, SPPL2A, ZNF655, MED18, MED13, POLR2A, PSIP1, MSANTD3-TMEFF1, TNK2, ZNF346, PCLAF, TCFL5, FTSJ1, TSPYL1, APOL6, CLHC1, LRRC49, RBBP4, CRCP, C19orf47, KIAA1586, DOCK2, ANKRD17, LIMD1, DCAF16, RBM23, SUGT1, PRIM2, OTUD5, TNFAIP8, ZSWIM1, ZNF544, FKBP11, CAMTA1, ENOSF1, RPL31, POLN, TPGS2, CYCS, GPR157, FOXK1, TRPV1, MYO19, TTC39C, MREG, NICN1, OGFOD3, MMACHC, UXT, PACS2, SMIM14, TBC1D16, NFKBID, MRRF, UIMC1, KYAT1, TASP1, COMT, POLR2D, DHX34, POM121C, METTL14, PUS7L, DPH5, ZNF780B, SRD5A1, PAX5, RAD51B, PIBF1, DDT, NUP62, DCUN1D1, MTHFSD, NOP58, HNRNPF, TFE3, PSD4, PEX14, VHL, WWC3, SRSF4, COX18, RHBDD1, AKAP8, SEPTIN9, SCAMP2, MAPK1IP1L, EIF3M, SAMD12, MRPS25, ARFGEF1, ZGPAT, CCDC69, ZHX2, STRN, CENPI, RPIA, SPIN1, ORMDL2, TPRA1, PSMB2, NCOA3, SCRN1, PPIH, SMARCC1, ANKRD11, RNPS1, WDHD1, NUBPL, SNURF, TLE4, ERCC8, CASP8, PHACTR4, MTCH1, SNRPN, NDUFB7, ZNF254, GTPBP10, PSKH1, IMPA2, RMI1, SASS6, SLC30A5, VTI1A, ZNF644, XPO1, AKAP8L, ZNF587, UGGT1, ERH, LOC124900165, CALR, TNIK, TMEM39B, KDM4A, ZNF700, FCHSD2, FAM110B, RBFOX2, IFNAR1, SERINC3, NUP98, ABHD14B, CNPY4, NT5M, NPRL3, LRFN3, NUDC, CEP57L1, L2HGDH, VPS36, FBXO17, TRIM66, GABPB2, DNM2, CHD4, TRAF3, PRKAR2A, ZNF559, IL23R, RCOR3, DIS3, MED21, TICAM1, F11R, LRP8, SAP18, MARK3, RFC3, CALN1, FAF1, FRYL, TMEM238, SPINDOC, GAPVD1, PDS5A, XPO7, BDH1, CLOCK, LYRM4, PPM1K, DEAF1, SYAP1, DGLUCY, RPL36A, EPHB1, WDR33, USP54, CD300A, POU2F2, HERC4, CLIP2, KAZN, DHFR, MGST1, PDSS1, TBL1XR1, GRSF1, SEC11C, CUX1, ZNF726, ACTR3C, NAA38, SSH2, WDPCP, DLG1, UBE2E1, ADAT1, PHF7, TNFRSF9, ZDHHC18, FBXO48, HDIP1, BNC2, LONP2, YY1AP1, CCAR1, RPL38, MTRFR, SUPT6H, RBM3, TBC1D9B, DAG1, ERV3-1-ZNF117, SMG1, SAMD15, FNBP1, C2CD3, UVRAG, PSME3IP1, ANKRD13C, SLC35E1, STARD4, TRPM7, ZNF708, CHAF1B, PDF, KNL1, B4GALT2, HLCS, GRK5, GPN2, METTL8, CTSZ, AGO3, H2AZ2, CEP78, ARSG, MCM8, SPRYD4, ADK, MBP, PRKDC, DESI1, MPV17, ITGB3BP, PPA2, GPATCH2, CALCOCO2, PCCA, GEMIN6, IL27RA, EBPL, ZNF589, IFI16, KLHL22, PHF19, CREBBP, NMRAL1, NFATC3, SNRPA, COLGALT1, FAR2, TXNDC15, ARHGAP17, COX11, LIMS1, RAB27A, PDE10A, SS18L2, TMEM97, ZFYVE28, NFIC, MCPH1, PKN2, PIGV, FRMD4A, C1orf50, UBE2G1, RREB1, TRAP1, TAPBP, DUS2, MACF1, PHF6, TAOK3, SRPK1, PLCG2, HAUS3, CELF2, PSME4, RTEL1, GTF2H2C, STX8, ACSBG1, ATXN3, GCN1, NR6A1, SNRNP70, CTSC, SREBF2, NUP153, KIAA0753, CNN2, UBA5, MED29, BMAL2, MAPKAPK5, ARID1B, NUTF2, NCOA7, TNPO3, MFN1, OSBPL9, CENPN, GOLGA1, WNK1, UBE3D, TCF12, GPR75-ASB3, TRMT2B, RRP36, SS18L1, SFT2D2, RHOT1, ACER3, METTL21A, SSR3, PITPNC1, ZNF786, PTGR2, ZFAND6, ANK2, GRAMD1B, HEATR3, HSPA4L, NCOR2, CWC27, PHF12, EMC1, LMAN2L, FOXRED2, KCNQ5, MMS22L, AK3, ALG8, C2orf81, NAA20, ADA2, LMAN1, SLC39A9, PTP4A2, MAML2, ANKLE2, CLTC, CYSLTR1, LSG1, CDC73, MFSD11, POLR1A, SPC24, RIPOR1, MTFR1, MYRF, CNPY3-GNMT, ONECUT2, FAABTP, NSDHL, CNTLN, PBX4, NIPA2, RPS10, C17orf75, STAT5B, PRKCB, TCAIM, UST, SCLY, ITGAL, EPB41, SPRYD7, STS, STK33, FAM120A, CBFA2T2, PSPH, NIPBL, POLR1C, VPS41, FERMT3, KLF13, TWSG1, PGAP2, BICD1, AURKA, ESRRA, FAM13A, TNFRSF10B, TSC22D4-C7ORF61, TMEM245, TNRC6C, PARP15, NDUFV2, CCDC43, ZNF41, DFFA, SLC25A3, RAB10, AP3D1, ADGRE5, SLC60A2, NDUFS1, IPPK, UNK, AAK1, NFAT5, SIK2, CERS5, STAG1, SDHAF3, MRPL42, GINS4, MALT1, EIF2AK2, ZNF341, MDM2, TMCO4, SYMPK, TTLL5, RPAP1, GNAI3, TRIM13, MAP3K5, LETM1, NSD1, GSTCD, CLASP2, MICALL1, LIMK1, C11orf58, CHID1, RFFL, SIL1, ZNF337, MTRES1, KRI1, OSBPL8, STAM, INSR, ERV3-1, NUDT15, ZNF335, CMSS1, SGPP2, CNST, FCF1, PRKCSH, MED1, FCRLB, POLH, KIF3B, TTF2, BAZ1B, ADA, ADAM22, CFAP418, WDR45, TTL, SUMO2, TAF6, DAP, NDUFAF1, PTER, BABAM1, SSTR2, MIA2, RRM2, PGPEP1, ST3GAL3, CAMKMT, CRYZL1, KANSL3, IKZF3, NCBP2, KCTD13, MTA1, SARM1, THOC1, ARIH1, SDHAF4, APBA3, TMEM132D, ZMIZ2, DIDO1, NDUFV3, CD48, ZC3H8, TEP1, SMG6, ZNF782, TNRC18, SMIM45, CDK13, LNPK, IFT56, LYN, PDP2, N4BP2L2, AFMID, PSMC3IP, LY75-CD302, DPY30, SMIM7, ICMT, SLC33A1, DTWD2, HSD17B11, PKHD1L1, KATNBL1, RABGEF1, POLA1, YEATS2, SPN, ZC3H12D, RAB11FIP3, MTHFD1L, RAD54L, CD22, FAM20B, SMCHD1, CARNMT1, VPS35L, RPL34, IRAK4, DHX33, ANAPC10, TMEM131L, NPIPB13, MAVS, OR51B5, RPL23A, AHCYL2, FBXW8, TOPBP1, ORAI2, KIAA0319L, CTSS, GINM1, HELLS, SEC13, ZFYVE16, TP63, ARPC4-TTLL3, PPM1A, RPAP2, PPP6R2, BRCA1, USP15, IQSEC1, KCNJ14, MOSMO, DUSP14, MNAT1, CD70, CPNE7, SIK3, ANP32B, RDH13, CPT1A, INTS4, NTAQ1, ROCK2, GPI, KLHL5, DARS2, TFDP2, CAB39, INTS8, MFSD2A, LOC102723996, NLGN4Y, GTF3C4, SRC, RBM8A, IL6ST, COQ4, UPF3B, ATP6V1E2, FANCA, DNAJB12, SCAP, PLOD1, RPL7L1, CLSPN, FKBP3, SLC9A7, CALU, MYBL2, ST7, HDAC9, AATF, LZIC, MAD2L1BP, SLC35F2, HTD2, APOOL, BTBD2, TPCN1, IDH2, AKAP13, GCFC2, STX5, PISD, NFE2L1, RANGAP1, P2RX5, PGBD4, SPTBN2, ZNF324B, SLC1A5, ZNF721, SHLD1, ALMS1, GLE1, DENND1A, MAD2L1, TM9SF4, TANGO2, PMS1, R3HDM4, MLH1, LRRC57, MFSD12, MAP4, NSUN3, CLINT1, HNRNPA1L2, MND1, PRR5, THADA, SELENOO, PDSS2, GATD1, SENP6, FBXO41, PKNOX1, UBE2V1, HPS4, RPL14, ZNF827, SNX5, VKORC1L1, MRTFA, SMCO2, ZBTB25, NEU3, PLCB1, ABR, ERCC6L2, SMYD4, UTY, CPSF2, AKAP9, DNAJC11, SIN3B, SFSWAP, MRPS30, TOP6BL, GK5, SEPTIN6, NMNAT1, USP4, CEP76, ANKRD10, CREB5, PMM2, DHODH, NCAPG2, CNTRL, PRKAR1A, TANK, VOPP1, COG8, NDUFAF2, CSNK1A1, GSPT1, PEX13, ZCCHC7, RSKR, CD46, ZNF724, PKMYT1, CCDC124, TSC22D4, CCDC51, XNDC1N, FBXL4, PEX16, HIVEP2, NAA25, GNL3L, ZNF69, LRBA, HIP1, SETD9, PRCC, ZSWIM9, POLR1D, BCL2, KNOP1, METTL6, EIF2S3, NUCB1, TOP3A, DNAJC24, EEF1AKMT2, NIPA1, PTBP1, FASTKD1, PROSER3, NDEL1, TIMM50, RPP14, S100PBP, CCR1, IGF2BP3, PIP5K1A, XKR6, NLRP1, CLPX, TMEM138, PTPN11, CCDC9, TLCD3A, ARPC2, QPRT, PARD6G, ZNF33A, CLIC4, INPP4A, XPA, ATP2A2, GBP4, UTP6, CNOT9, SMU1, TOP1, MCUR1, METTL16, SUMF2, MTDH, RAD51C, RPTOR, ACO2, DCTD
